Paper: PMC11673499
Source: Rummagene, which extracts columns of genes from supplementary tables. Genes are given as human symbols even where the study used another organism, and not in the table's order.

Column: biomedicines-12-02710.nxml-Table_2-Groups
Genes (5): C6orf47, GPANK1, BAG6, PRB3, CLIC1
